Paper: PMC7780398
Source: Rummagene, which extracts columns of genes from supplementary tables. Genes are given as human symbols even where the study used another organism, and not in the table's order.

Column: 13059_2020_2222_MOESM2_ESM.xlsx-somatic_mutations-Hugo_Symbol
Caption: on specimens from 11 PDAC cases with hepatic oligometastasis. The average sequencing coverage of 1**2**  Additional file 2: Table S2. Somatic mutation list
Genes (975): A2M, AADACL4, AAK1, ABCA13, ABCC2, ABCC6, ABCF2, ABCG1, ABLIM2, ACAD8, ACAN, ACAP1, ACLY, ACSL1, ACSM4, ACTA2, ACTB, ACTL7B, ACTL8, ACTN1, ADAMTS13, ADAMTS14, ADAMTS15, ADAMTS18, ADAMTS20, ADAMTS9, ADCY10, ADCY7, ADGRL1, ADGRL2, ADGRV1, ADNP2, ADRA1A, AFF2, AFF3, AGAP3, AHCTF1, AHNAK2, AKAP3, AKR1B1, ALDH1A2, ALDOC, ALX1, AMER2, AMIGO1, AMPD3, AMPH, ANGEL2, ANKFY1, ANKRD11, ANKRD24, ANKRD30A, ANKRD34B, ANLN, AP1B1, AP1M1, AP4E1, APC, APLP1, AQP2, ARAP3, ARC, ARFGEF2, ARHGAP8, ARHGEF16, ARID5B, ARNT2, ARV1, ASCC3, ASPA, ASPG, ASTN2, ATG16L2, ATP10D, ATP2A3, ATP7A, ATP8B3, ATRX, AXDND1, B2M, B4GALT5, BAG2, BAIAP2L1, BAZ2A, BAZ2B, BBX, BFSP1, BLM, BLTP2, BMP8B, BMX, BRD10, BRD8, BRDT, BRINP1, BROX, BRWD1, BSN, BTAF1, BTD, BZW2, C12orf56, C1GALT1C1, C2CD3, C5, C6orf62, C8orf58, CA11, CACNA1B, CACNA1C, CACNA1G, CACNA1H, CAD, CADM2, CADPS2, CALHM4, CAMSAP3, CAMTA1, CAND2, CAPN12, CAPN13, CAPN6, CAST, CAT, CBLN3, CBX6, CCDC13, CCDC146, CCDC148, CCDC150, CCDC39, CCDC7, CCDC88C, CCER1, CCN6, CCNC, CCR2, CD2, CD82, CDH10, CDH11, CDH4, CDH9, CDHR4, CDK12, CDK3, CDK5, CDKN2A, CDPF1, CENPE, CEP104, CEP162, CEP192, CEP85L, CES3, CFAP206, CFAP410, CFAP46, CFAP54, CFTR, CHAD, CHAT, CHD5, CHRNA4, CHST2, CHST5, CHUK, CILP2, CIMIP2A, CIRSR, CKAP2L, CKAP5, CLASP1, CLCN6, CLIP1, CLIP2, CLSPN, CMTR1, CMTR2, CNDP1, CNN3, CNTN1, CNTN6, CNTNAP2, COG1, COG4, COG5, COG6, COL11A1, COL13A1, COL22A1, COL27A1, COL3A1, COL4A1, COL4A3, COL4A5, COL5A1, COL5A2, COL7A1, COPS7B, CPSF7, CPT1B, CREB5, CRLF3, CRYBG2, CSAD, CSF2RB, CSMD3, CSRNP1, CTBP1, CTNNA2, CTR9, CTSL, CUBN, CUL4B, CXCR5, CYP20A1, CYP2B6, CYP39A1, CYP3A7, DARS1, DCDC1, DCHS2, DCUN1D2, DDIT3, DDX23, DDX5, DDX52, DDX56, DDX60, DECR2, DEFB116, DENND2C, DGLUCY, DGUOK, DHCR24, DMAP1, DMBT1, DNAH1, DNAH2, DNMT1, DNTTIP2, DOCK6, DOK7, DOP1B, DPP9, DRAXIN, DRC11, DST, DVL1, DZIP3, EBAG9, EDEM3, EDNRB, EEF1E1, EIF2AK1, EIF2B1, EIF4E2, ELF3, ELL2, ELMOD1, EMILIN3, EML5, EMSY, ENPEP, ENPP6, ENTPD5, EPB41L2, EPHA2, EPHA3, EPHA5, ERAP2, ERCC3, ERCC6L2, ERI3, ERLEC1, ESS2, ETV1, EVI5L, EYS, EZHIP, F2R, FAM135A, FAM135B, FAM184A, FAM186A, FAM20A, FAM221A, FANCM, FASTKD2, FAT2, FBH1, FBN2, FBXO30, FBXO8, FBXW2, FCRL5, FFAR4, FGD1, FHAD1, FHL5, FHOD1, FLG, FLT4, FMO2, FMOD, FNBP4, FNDC1, FOLH1, FOSL1, FOXJ2, FRK, FRMD1, FRMD4B, FRS3, FRY, FSBP, FSCN3, FSD1, FSHR, FUBP1, GAD1, GALC, GALK2, GALNT13, GALNT15, GALNT9, GAREM1, GAS2, GC, GCGR, GCHFR, GDI1, GEMIN4, GJA3, GJD2, GLB1L, GLB1L2, GLI3, GLYATL3, GMEB1, GNPTAB, GNS, GORAB, GPATCH2, GPC5, GPD2, GPER1, GPR162, GPR45, GPR52, GPX6, GRAMD1A, GRB14, GRIA1, GRID2, GRIPAP1, GRK4, GRM1, GRM6, GRPEL2, GSE1, GUCY1A2, H2AC20, HAAO, HABP4, HBB, HDC, HDGFL3, HECW1, HELLS, HELZ2, HEYL, HFM1, HIRIP3, HLCS, HMCN1, HMCN2, HMOX1, HNF1B, HOOK1, HOXA6, HOXD1, HPS5, HS2ST1, HS6ST3, HSF4, HTR3A, HUWE1, HYDIN, IBA57, ICE1, IGFN1, IGSF1, IGSF10, IGSF11, IGSF22, IHH, IKZF3, IL13RA1, IL15, IL22RA1, ILF3, IMPG2, INO80B, INPP5D, INTS12, IPO4, IQCH, IQSEC2, IRX4, ITGA4, ITGAD, ITGAM, ITGB5, ITGB6, ITPR1, JAM3, KANSL3, KCNAB3, KCNG1, KCNH7, KCNK9, KCNMA1, KCNQ1, KCNV1, KCTD12, KDELR3, KDM5A, KDM5B, KDM6A, KDM6B, KDR, KHSRP, KIAA0586, KIAA1671, KIAA1755, KIF26A, KIF7, KIFC3, KIR3DL3, KIRREL2, KLB, KLC4, KLHDC1, KLHL17, KLK4, KMT2C, KMT2D, KRABD2, KRAS, KRT10, KRT76, KRTAP19-1, KRTAP23-1, KRTAP5-5, KSR2, LAMA2, LAMA3, LAMA4, LAMB1, LEAP2, LEMD2, LMBR1, LMO7, LMOD1, LNPEP, LOXHD1, LOXL1, LPAR4, LRFN2, LRP1, LRP1B, LRR1, LRRC32, LRRC3C, LRRC56, LRRD1, LRRIQ4, LRRK2, LRRN4CL, LRRTM3, LRTM1, LSAMP, LTBP3, LZTS2, MACF1, MAGED1, MAGEF1, MAGI2, MALRD1, MAN2A2, MAN2B1, MANF, MAP2, MAP2K2, MAP2K4, MAP2K6, MAP3K2, MAP4K5, MAPKBP1, MAS1L, MASP1, MCF2L, MCHR2, MCM7, MCU, MDGA2, MED12L, MEGF10, MEGF8, METTL4, MICAL3, MICU1, MINAR1, MINDY4, MLH3, MLLT10, MMS19, MMS22L, MOB3B, MORN1, MOV10L1, MPND, MRPL18, MRPL3, MSH3, MT-CO2, MT-CYB, MT-ND5, MTNAP1, MTO1, MTOR, MUC5B, MYCBP2, MYH4, MYH7, MYH8, MYLIP, MYOF, MYOM2, MYPOP, MYT1L, NACAD, NAE1, NBEA, NCAPD2, NCAPD3, NDST4, NEB, NEDD4, NETO1, NEUROD1, NFKBID, NHERF2, NID2, NIPAL4, NIPSNAP2, NLRP12, NLRP2, NNMT, NOP56, NOX4, NPAS4, NPHS1, NPR3, NR1H4, NRXN3, NT5DC2, NTSR1, NUCB2, NUFIP1, NUFIP2, NUMA1, NUP210L, NUP214, OBSCN, ODAD1, ODF2, OPN1SW, OR10A3, OR1E1, OR2AG1, OR2T7, OR4K5, OR4N2, OR51B2, OR51L1, OR52N5, OR8A1, OR8J1, OR9A2, ORC6, P2RX7, P3H1, PABPC1L, PABPC4L, PABPC5, PACS2, PALD1, PAN3, PAPLN, PAPPA2, PAQR3, PARD3, PARD3B, PARP8, PARPBP, PCDH11X, PCDH15, PCDH17, PCDHA5, PCDHA6, PCDHB6, PCDHB7, PCDHGA4, PCDHGA5, PCNT, PCNX3, PCOLCE2, PCSK5, PDE6B, PDGFD, PDLIM7, PDPR, PDS5B, PDSS2, PEX13, PGAP2, PGCKA1, PHACTR1, PHF3, PHLDB1, PHLPP1, PHLPP2, PIAS4, PIEZO2, PIK3CD, PIP4K2A, PIWIL1, PIWIL4, PKD1, PKDREJ, PLA2G3, PLA2R1, PLCL1, PLCL2, PLEKHH2, PLOD2, PLXNB3, PLXNC1, PMM2, PNCK, PNMA3, POLA2, POLD2, POLK, POLQ, POLR1D, POLR2A, POLR2E, POLR2L, POM121L2, POP1, PPEF2, PPFIA3, PPM1D, PPP1CA, PPP1R16B, PPP4R1, PPP4R4, PPP6R1, PPRC1, PRDM1, PRH2, PRICKLE1, PRKCG, PROX1, PRRC2B, PRSS1, PRSS16, PRSS58, PRX, PSD, PTEN, PTPN13, PTPRB, PTPRN2, PTPRZ1, PUS3, QRICH2, QSOX1, RAB3C, RABEP1, RABGAP1L, RABL3, RACGAP1, RAET1G, RAG1, RAI14, RAI2, RALGAPA1, RANBP2, RAP2B, RAPGEF6, RASAL2, RAVER1, RBM14, RBM19, RBM20, RBM41, RBM48, RBPJL, RCC1L, RELL2, REXO2, RFFL, RHBG, RHO, RIC1, RIMKLA, RNASE13, RNF150, RNF217, RNF43, RNF44, RNGTT, ROS1, RP1L1, RPLP1, RPS15, RPS6KA6, RSF1, RSPO2, RTF1, RTL1, RTL5, S1PR2, SACS, SAG, SALL2, SAPCD2, SASH3, SBDS, SBF1, SBK2, SBNO1, SCN1A, SCNN1B, SCUBE1, SCYL3, SDK1, SDK2, SEC24B, SEMA3E, SEMA4D, SEMA5A, SEPTIN3, SERPINA4, SERPINB13, SERPINF1, SERPING1, SF3A1, SGO1, SGO2, SH2D4A, SH3BP5L, SH3GL2, SIAE, SIGLEC1, SIGLEC8, SKOR1, SLC12A1, SLC12A6, SLC12A8, SLC13A3, SLC15A2, SLC22A2, SLC25A11, SLC25A23, SLC26A1, SLC26A11, SLC27A4, SLC28A1, SLC38A12, SLC38A5, SLC60A2, SLC61A1, SLC67A2, SLC6A11, SLC6A18, SLC7A14, SLCO1B3, SLCO2A1, SLK, SMAD3, SMAD4, SMAD6, SMG1, SMTNL2, SNU13, SNX21, SNX25, SORCS1, SOS1, SOX21, SPATA31D1, SPATA31E1, SPHK2, SPIB, SPINK4, SPINK5, SPPL3, SPTAN1, SPTBN5, SRRD, ST6GALNAC4, STAG1, STARD9, STC2, STK16, STK31, STPG2, STRN4, SULT2A1, SUN3, SUPT16H, SUZ12, SYMPK, SYNE1, SYNJ2, SYT9, SZT2, TAF1L, TAOK1, TAS2R14, TBC1D1, TBC1D16, TBC1D8, TBCCD1, TCAIM, TCERG1, TCF7L1, TDO2, TDP1, TDRD12, TDRD5, TECPR1, TEKT1, TENM1, TENM2, TEP1, TERF2, TERT, TES, TEX13B, TEX2, TEX35, TEX36, TFAP2B, TFB2M, THAP9, TIGD7, TK1, TLN2, TLR5, TMC1, TMC6, TMEM130, TMEM132C, TMEM198, TMEM94, TMPRSS7, TNIP3, TNNT3, TNPO1, TNXB, TOP2B, TP53, TPH1, TPO, TPST1, TRABD, TRAM2, TRANK1, TREML4, TRIM68, TRIM77, TRMT44, TRPC6, TRPM1, TRPV2, TSC1, TSPAN3, TSR1, TTBK1, TTC17, TTLL5, TTN, TULP2, TXNDC8, UACA, UBAC1, UBAP2L, UBASH3A, UBE2O, UBE3B, UBXN11, UCHL1, UCHL5, UNC5A, UNC5B, UNC80, UQCRC1, UQCRQ, USP17L2, USP9X, VENTX, VEPH1, VHL, VPS36, VPS54, VWA3A, VWA5A, WARS2, WASF2, WBP1L, WDR6, WDR64, WDR7, WNK1, WNT5A, WSCD1, WWC2, XIRP1, XPC, YEATS2, YES1, YTHDC2, YWHAG, ZBTB26, ZBTB9, ZC3H15, ZC3H7B, ZFHX3, ZFP64, ZMIZ1, ZNF200, ZNF214, ZNF221, ZNF235, ZNF257, ZNF268, ZNF302, ZNF319, ZNF334, ZNF337, ZNF365, ZNF385A, ZNF425, ZNF483, ZNF497, ZNF512B, ZNF521, ZNF534, ZNF569, ZNF572, ZNF599, ZNF616, ZNF638, ZNF680, ZNF724, ZNF770, ZNF865, ZNRF4
